Paper: PMC9910589
Source: Rummagene, which extracts columns of genes from supplementary tables. Genes are given as human symbols even where the study used another organism, and not in the table's order.

Column: pnas.202206751.pdf-2-Unnamed_1
Genes (10): ANPEP, BCAM, CADM1, ENG, EPHA2, ERBB2, ICAM1, ITGA3, ITGA6, MME
